Paper: PMC7538584
Gene lists read by software from the paper's tables and supplementary files (Rummagene). Names were converted to human gene symbols, whatever the organism studied; row order is not kept.

Column: 41467_2020_18838_MOESM4_ESM.xlsx-Vehicle_Peaks-Gene_Name
Caption: on a genome-wide scale, we performed ChIP-seq analysis of endogenous p50 in cells expressing TopBP**1**  Supplementary Data 1
Genes (484): PANK4, SHH, PDZD2, TIAM2, HERPUD1, AKAP1, SRC, RPL13, METTL21A, NDEL1, ZC3H12C, HSPA8, ZNRF1, MYOCD, RASD1, KAZALD1, ZMYM1, RGL2, IRS4, ELP2, BAGE, ZNF341, TMEM63A, DSC3, EXOSC2, TPST1, FBXW2, SHMT1, ATXN7L2, CEP78, MOXD1, EXD3, RFC2, PEX7, RXRA, YDJC, GUCD1, PRKD1, MRPL39, CKB, SLC9A7, ATAD3A, PKM, PARS2, ANKRD33B, TRNAU1AP, SLC6A8, RAB40AL, AMZ2, INKA2, ERO1A, GPC6, TTC7B, KCTD1, CNTD1, ZSWIM7, RADX, ENOX2, SAPCD2, PDE4A, SLC37A3, MMP11, MTMR3, SESN2, PNPLA7, ANKRD54, UROS, PDZD8, MXI1, SLC19A1, IGF2BP3, TIMM13, PRSS27, ERMARD, MAMLD1, VRK1, ZNF786, HMBS, RBM3, FHOD3, NPTX1, KLF5, ZCCHC12, AGPAT3, RPS2, DACH1, NPM1, PBX3, ARHGEF40, EIF3A, AHCYL1, DENND2C, LIF, TPK1, HSPA1B, MARK3, GALNT11, UTP14A, GJB1, MNX1, SLC39A6, ZNF521, SLK, MMEL1, RPA2, CCM2L, CACUL1, CDH4, PPA2, CTF1, ADPRS, FAM53B, ACTB, DIS3L2, WDR44, APLF, PRPF39, ARMCX3, TMEM243, ELAC2, TSSC4, COL26A1, FBXL3, ASB6, CCR10, ZNF398, RPL10, SLC2A11, BOC, BPHL, RACK1, MYO1D, MTMR14, PRR7, TUBGCP3, L1CAM, CCNK, BNIP1, TMEM121, ATF4, ZCCHC18, ECHS1, RHOB, CYRIB, PARP12, INO80D, CPNE9, MYCBP2, UBE2L3, TEKTIP1, COL23A1, SCAF8, EIF3B, SRSF6, NUP188, SPOPL, PDE4B, ZBTB8A, MLST8, SETD6, URI1, H3C2, ANP32A, TOMM20L, FBXL19, B3GNT2, GAGE7, RPS19, UNK, ZNF425, LZTR1, DENND10, RNF213, SRSF2, PFN1, FIBCD1, GPC5, POLR2A, AFTPH, ALKAL1, SLC71A1, RBSN, DRAP1, SLC52A1, LMTK1, AHNAK2, MOSMO, P4HA2, NCAPG2, HNRNPA3, HNRNPH1, DYNC1H1, TSPAN9, FBXO44, AJM1, DYNLL2, ZNF783, CEP104, B4GALT6, TIMP2, NRTN, MYBBP1A, NFKB1, TRIM47, EMB, LRRC8D, SLC35D1, EPS8, NELFB, GLUL, ACTR1A, CLN5, TIA1, KIAA1549, FAM204A, OPTN, HIVEP2, ATP5MJ, C17orf107, HEATR5A, SOD1, IMMP2L, UCHL3, BRI3, DRD1, UBE2Z, SAFB2, RAI1, SOX8, UCP2, OPRD1, ZDHHC18, TOB2, RTN2, ACP6, NOM1, RALGDS, IL20RA, ZNF644, MOK, HSP90AA1, DEGS2, MARCKSL1, EMC6, FOXN3, TMEM31, PDXK, JUN, RNH1, ZFP92, G6PC3, TLE4, STK26, CALM1, GLRX5, LOC102723475, DDAH1, ATG16L2, TARS3, DOCK1, FAM184A, TP53, GRIN2C, USP20, JMJD8, MEGF11, STEAP3, SMARCD3, STON2, CIRBP, BCORL1, KISS1R, RELB, ADAM12, SH2D1A, ADRB1, HAPSTR1, OMA1, CLTC, MORC4, CSNK1E, CA11, GADD45A, MAP3K14, ELAVL3, GPRASP1, PARP8, HNRNPA2B1, SYTL4, AARSD1, EDNRB, YWHAZ, FLNA, NAP1L1, MAK, FBXL14, ANKRD60, RABGGTB, CCDC177, DUS2, EZR, UTF1, WDR89, TNMD, TEAD3, AP4S1, LCOR, LBR, ACBD3, GPBP1, ARF1, CELSR1, EN2, NFKBIA, IGHMBP2, SUMF2, TCEAL1, TRAPPC2, FSTL3, BBC3, DSC2, RNF10, PRRT2, ZNF595, LOC728743, BRWD1, METRNL, KLRG2, ELF4, PLAGL1, PELI2, CD83, BTBD7, MARVELD1, CENPH, DHX33, RTN4R, MCFD2, TAX1BP3, C1QTNF1, ADGRL2, ACSL4, SLC6A17, ANAPC1, NFIC, CAMK1D, NXF1, DENND11, H3-3B, IFNGR1, HAAO, YY1, LZTS2, BCL3, EFNB3, CBX5, USP5, CCT4, GP1BB, PLS3, MMRN1, DGKI, PLEKHG1, TNIP1, PLA2G6, GADD45B, NKAIN2, NBPF9, ARSB, PGRMC1, PDXDC1, HNRNPH2, ZBTB25, DDX1, BCL2L13, HS3ST5, DDX56, UAP1L1, RBMX, TMEM265, RPL12, MAPKAP1, AACS, SCN4B, CCNE1, RABL6, TRIM17, PATJ, SLC35A3, NEK6, KCTD11, PIM2, PHC2, NALF2, C1orf198, KLHDC2, ARHGAP24, ZFP37, IRF2BP1, SERBP1, CWH43, NAA35, NDUFV3, RPL3, TAF9B, TM9SF3, ZNF716, CHURC1, KCNN1, WWOX, MAPRE2, ALG13, KLHL23, ATL2, RAB11FIP4, BAIAP2, LIAT1, MTFR1L, MRPL41, DESI1, SYPL2, SPACA9, ARMCX2, MEP1A, ATP6V0E2, GPC3, KRABD3, COPS7B, ZSCAN20, CCNO, EGLN3, BORA, SPRED2, HTRA1, EIF1, GHITM, ACTG1, HMGXB4, JUNB, KMT2A, TMEM229A, SEMA6B, PAQR9, MBL2, ZNF467, PAXX, INPP5J, TACO1, IMPDH1, KPNA2, ARID1B, HNRNPAB, MNT, ARHGDIA, ESX1, RPS6KA6, GRAMD1A, RMND5B, DNAJB6, REL, HGH1, CDC27, NKAP, HS3ST6, LRRC75B, NDUFAF4, ALDOA, CYREN, TNRC6C, DPH1, ADARB1, TWIST1, CAMSAP1, ALAS1, ILKAP, ARHGAP4, CACHD1, NDNF, POGLUT1, DDX3X, HS3ST3B1, NFKB2, TOB1, SPOCD1

Column: 41467_2020_18838_MOESM4_ESM.xlsx-Tamoxifen_Peaks-Gene_Name
Caption: on a genome-wide scale, we performed ChIP-seq analysis of endogenous p50 in cells expressing TopBP**1**  Supplementary Data 1
Genes (212): NSD3, KLC1, NUDT19, VIPR2, GUCD1, CNTNAP2, TPI1, LZTS2, BEX2, CCNK, SHH, GSC, UNCX, RBMX2, RAB33A, METTL21A, UBE2C, ABCF2, RAB35, POU4F1, B2M, ESRRB, TOB1, TBL2, CA11, TBC1D8, RBBP7, CAPN5, JUN, SRSF11, TLE4, UBE3C, EIF1, SPANXN4, GAB3, WDR44, GTPBP3, TCF7L2, SMARCD3, GAREM1, NPAS4, CUL1, TP53, ACTRT1, MMEL1, JUNB, ARHGEF40, UBE2Z, NAP1L1, KCTD11, HNRNPH3, CD58, AMMECR1, MARVELD1, DGCR6L, APLF, REL, HTR2C, GPR88, PDE4B, LRP11, ZHX1, OMA1, CNKSR3, MLLT6, CEMIP, SNAPC4, IFRD1, GPC6, MARCKSL1, PHC2, MPC1, RGS10, HES4, TPTE, MAZ, GPR101, FASTK, ZNF827, S100PBP, SLC30A3, KMT2A, FGFRL1, MFN2, MCM4, VRK1, BCL2, ALAS1, HS3ST6, COL18A1, FAM199X, QTGAL, RPA1, PWWP2B, KCNJ4, SH2D1A, TEDC1, ZBTB7B, TMEM50B, GPRIN2, HNRNPH1, CYCS, TMEM178B, ZNF410, AGK, CBR1, CCDC102A, INPP5K, UBB, H2BW1, WWOX, CALM1, C1GALT1C1, POGLUT1, TMEM242, SLC35C1, GPRASP2, NELFB, AZIN1, KCTD2, BAIAP2, NYAP1, SMARCA1, SH3BGR, SLC8A3, TBX6, TUBB4B, USP45, PCSK6, DLX2, SASH3, TMEM250, IMMP2L, FCGR2A, COL23A1, SLITRK1, NME2, CRY2, DKC1, DRC11L, UHMK1, IL13RA1, OPTN, ZBTB21, NBPF1, ZNF716, ARMCX3, PCDH9, SLC25A5, CSNK2A3, SOX8, OXLD1, DOCK1, PARP8, CHST15, C5orf24, CKB, MTMR14, GAGE7, DBT, HS6ST2, SLC6A8, NFKB2, SLC39A6, PLXNA1, MEP1A, HMGXB4, POMT1, PRSS27, PLS3, CCT8L2, DENND11, NBPF9, ACP6, TBC1D4, P3H1, CWH43, SSBP1, SMYD2, MAK, EMB, SLC40A1, ZNF629, ANKRD9, BBC3, IL1RAPL2, SLC25A10, KIAA1549, AAGAB, ALDOA, BCL3, RPL3, VASH1, ATF4, QSOX2, NRARP, ATG16L2, PATJ, CACHD1, RPL12, RAPGEF4, C14orf180, ERI3, ARMCX5, STK32C, CDH24, EDNRB, NHERF2, RNF130, MAFF, GPBP1, GBX1

Column: 41467_2020_18838_MOESM6_ESM.xlsx-Cyclebase_3_0_Periodic_gene-CycleBase_3_0_Periodical_Gene_List_i_e_human_genes_related_to_the_cell_cycle_that_are_modulated_in_a_periodic_manner
Caption: looked at factors whose expression levels are periodically modulated during the cell cycle (CYCLEBASE **3**)  Supplementary Data 3
Genes (360): G2E3, CDC6, ZNF414, ANTXR1, CKS1B, NNMT, WDR76, RBBP8, H2AC6, BUB1B, SAPCD2, ARL6IP1, PRR11, SMC4, LBR, CHAF1B, ASF1B, ATRIP, NFE2L2, GCSAM, CDCA8, ERN2, FZR1, CDCA7L, CTNNA1, DHFR2, RUMY3, ARL4A, PAQR4, LRATD2, CCNE2, FEN1, TTC38, ETV4, TOPBP1, HJURP, NEK2, NXF1, BMP2, SMAD3, SUCLG2, TPX2, DEPDC1B, SELENON, RFC2, CNIH4, MCM2, RHPN1, KIFC1, SPAG5, H1-0, INSIG2, SAP30, SH3GL2, PBK, TUBD1, CIT, EXO1, DNMT3B, PSMG3, SHCBP1, UBE2C, FANCI, MCM6, MELK, YEATS4, CDC25B, MCM4, CDC25C, HSPA2, SRSF3, INTS8, CDCA5, NUP35, H2BC21, TRIP13, SGO2, RUMY2, TUBA3D, KBTBD2, CLSPN, NUF2, H2AX, PWP1, ZNF367, PLEKHG4B, GOLGA8A, KLF6, ZC3H3, RCAN1, IL7R, TIMP1, XBP1, ZRANB2, KIF5B, GSE1, AURKA, RGS3, ANLN, KIF14, HORMAD1, INPP5K, PNRC2, ARHGAP11A, PCF11, FANCD2, PCNA, SLC39A10, MBOAT1, PLCXD1, ATOSA, RPL37, BORA, CKAP2, SREK1, CCNB2, MND1, RHNO1, KIF20B, HMGB3, CEP55, DEPDC1, KMO, CCN4, DSCC1, HSPA8, TRMT2A, LRIF1, HMGB2, ABCC5, NDC80, UNG, BIRC2, MIS18BP1, CDC27, ALKBH7, HELLS, ADGRE5, PIMREG, ARHGEF39, WDR90, SCYL1, CENPU, CENPL, MZT1, ZNF521, HLA-DRA, SEPHS1, BIRC3, CDCA2, XPO4, RAN, RIGI, SLC1A3, PIF1, KNSTRN, ENTREP3, SFPQ, CDH24, PLK1, LIPH, BRCA1, VPS25, HIF1A, CCNE1, TUBA1A, PPP1R10, ASIP, MASTL, CCDC107, SGCD, KLF9, CDK1, STAT5B, LTBP3, RRM2, HSPA1L, SORBS2, CKAP5, HP1BP3, TMED7, XPR1, ECT2, SLC17A2, CPLANE1, MEPCE, OLR1, TUBB, DYNLL1, E2F5, POLD3, BUB1, ZWINT, GMNN, SLBP, AHI1, H4C3, IER5, YWHAH, NUSAP1, CCNA2, CENPF, PRC1, CDC25A, BUB3, IDO1, IL6, EIF5A2, TSC22D1, IVNS1ABP, ASXL1, DKC1, IFIT2, ZPBP, MSL1, CDCA3, AURKB, GTSE1, BRD8, PSRC1, NLRP2, RRP1, IQGAP3, RAD21, RIDA, EEIG2, POLQ, MKI67, LARP1, CDC20, OPN3, BTBD3, HBG2, JPT1, ELOA, AOC2, CKAP2L, PTTG1, PKMYT1, RSRP1, FAM111B, SKP2, HMMR, CIP2A, ADH4, ACTR2, CEP20, CENPE, UBR7, CENPQ, NCAPH, UBR5, USB1, MGAT2, CKS2, CDKN2C, GAS1, SRD5A1, ZNF248, ANKRD10, AFAP1, CDCA7, STAT1, KIF23, TUBB2A, GAS6, ZCCHC14, MSH2, CYP4V2, KIF11, ARGLU1, MAD2L1, CCNF, EFHC1, SMTN, FAM216A, USP1, CDKL5, HSPA4, CDKN1B, TUBB4B, DNAJB1, GAS2L3, NEIL3, WSB1, COQ6, UBE2S, NR2F6, ATL2, RFC4, CENPA, MSH5, LRRC17, KPNA2, DONSON, ZC3HC1, DNAH11, CREBZF, NCOA3, TOP2A, MAPK13, NASP, PLAG1, TTK, RUNX1, ATAD2, MCM5, RAD54L, CDKN3, CEP70, ORC1, GINS2, ESPL1, E2F1, TROAP, RAD51C, HSPB8, MAP2K6, CNTROB, UBE2D3, PCBP1, E2F8, GRPEL1, GPSM2, DCTPP1, SKA3, IRAK1, BIRC5, CCNB1, LMNA, AKIRIN2, STIL, ARHGAP11B, VANGL1, ESCO2, SERPINB4, FOXM1, RANGAP1, HINT3, STK17B, SLC25A29, RHOBTB3, SPDL1, TUBA4A, CDKN2AIP, RAD51AP1, EZH2, E2F2, TACC3, UBE2T, DTL, DLGAP5, GCLM, HMG20B, STAG1, CASP3, BTNL9, KIF2C, DNAJB6, GABPB1

Column: 41467_2020_18838_MOESM6_ESM.xlsx-Cyclebase_Overlap_p50_ChIP-Seq-Overlap_between_Cyclebase_and_Vehicle_treatment
Caption: looked at factors whose expression levels are periodically modulated during the cell cycle (CYCLEBASE **3**)  Supplementary Data 3
Genes (31): NXF1, BORA, H1-0, LBR, IER5, CDC27, MEPCE, MKI67, INPP5K, KLF6, RFC2, UBE2C, TUBB4B, DKC1, RUNX1, CDKN2C, MCM4, DNAJB6, YWHAH, SAPCD2, ZNF521, KPNA2, HSPA8, CDH24, DNMT3B, RRM2, OPN3, ATL2, RAN, CCNE1, UBE2T

Column: 41467_2020_18838_MOESM6_ESM.xlsx-Genes_in_subsets_of_Fig_6i-Gene_List
Caption: looked at factors whose expression levels are periodically modulated during the cell cycle (CYCLEBASE **3**)  Supplementary Data 3
Genes (964): TP53, ZNF425, ABCF2, MARVELD1, FAM216A, DENND11, E2F2, AGPAT3, SLC19A1, KLHL23, NR2F6, STAG1, KIAA1549, UBE3C, MYO1D, PBX3, FASTK, CASP3, PKM, CDCA3, ZSCAN20, HLA-DRA, URI1, TRIM47, RPL10, RPS2, TUBB, NUF2, RPL13, AGK, TPK1, ANKRD60, CAMSAP1, AMZ2, SYPL2, NFIC, APLF, METTL21A, SPRED2, DEPDC1B, NSD3, E2F8, PCF11, MOXD1, TAF9B, MELK, TCEAL1, RBMX2, NDNF, MCM2, JUNB, NDEL1, STEAP3, ESX1, RPL12, PHC2, HMG20B, WSB1, C5orf24, CEP55, RAI1, SRSF11, PLCXD1, PRSS27, MGAT2, CCNF, ARHGAP24, POLD3, CBX5, HNRNPA3, PNPLA7, UBR7, RPL3, C1QTNF1, ZMYM1, FBXL14, PCNA, FBXW2, HNRNPA2B1, TUBGCP3, ZC3H3, SPOPL, CDKN3, ATAD2, IRF2BP1, GRPEL1, SESN2, RAB11FIP4, DYNLL2, RUNX1, ZFP37, LIF, ATL2, MAK, MAPRE2, CENPF, LIAT1, SLC9A7, GPC6, MAZ, AHI1, ZNRF1, MEPCE, H2BW1, ERMARD, TRMT2A, ZNF410, HES4, KRABD3, CTF1, FANCI, ATP5MJ, JPT1, TTK, ARHGEF40, ASB6, FSTL3, ATP6V0E2, RBSN, MCM5, DNAJB1, ARID1B, DRD1, CCT8L2, DSCC1, EPS8, PIMREG, DDX56, RIGI, RHOBTB3, IFRD1, NBPF9, TIA1, IMPDH1, HINT3, FGFRL1, NRTN, SLITRK1, PIF1, PLS3, TMEM31, TOPBP1, MAP3K14, MMRN1, DBT, KPNA2, CWH43, RHOB, ARMCX3, RABL6, RELB, PDXDC1, HELLS, LRRC75B, NEK6, MSH5, SMYD2, SRSF6, USB1, STAT1, ZRANB2, FBXO44, NNMT, IVNS1ABP, SLC35C1, USP45, ACSL4, HMGB3, RTN2, BCL3, GPRASP1, PDXK, SOD1, COL18A1, NBPF1, PEX7, PPA2, DACH1, EIF3B, MBL2, PELI2, HS6ST2, SMTN, BAGE, CEP20, TMEM178B, INPP5J, PSMG3, NXF1, AKIRIN2, RNH1, LRATD2, ESCO2, SPACA9, TIMP2, BRD8, H1-0, MNX1, NAA35, ASXL1, KCTD11, ZDHHC18, TROAP, SH3BGR, PLA2G6, H2BC21, NALF2, ADH4, CAPN5, MMP11, OLR1, STAT5B, LIPH, YWHAZ, CCM2L, SERBP1, SEPHS1, MTFR1L, OPRD1, B2M, EXOSC2, RHNO1, HTRA1, NCAPH, SCAF8, CCNK, HP1BP3, BEX2, HSPB8, TNIP1, NEIL3, MSL1, RBBP8, KLC1, ANKRD9, JUN, NUP35, OPN3, MBOAT1, PBK, H3C2, SPANXN4, DNAJB6, ATF4, PAQR9, H2AX, FAM204A, TMEM243, TPST1, POU4F1, POMT1, LRRC17, KCNN1, PAQR4, TUBA4A, RASD1, ANP32A, PNRC2, CDCA5, DLX2, HAPSTR1, CKS2, MXI1, IGF2BP3, SUCLG2, PDZD2, GTSE1, SOX8, AACS, BRI3, HBG2, FHOD3, RFC4, EXD3, TCF7L2, PKMYT1, ZPBP, STK32C, C17orf107, MND1, MOK, GPBP1, TMEM121, NELFB, AMMECR1, ESPL1, ASIP, INO80D, TOB2, SRSF2, UBE2D3, TIMM13, G6PC3, SKP2, SETD6, ZBTB21, TIMP1, KIF23, TOB1, SMARCD3, WDR76, KLF6, NHERF2, MEGF11, AHNAK2, CNKSR3, HNRNPH2, SLC35D1, ECHS1, DENND10, RCAN1, GCLM, CEMIP, AKAP1, P4HA2, CCNB1, MRPL39, UCHL3, QSOX2, KCNJ4, RSRP1, SHH, PRC1, PANK4, ALKBH7, SLC8A3, PARP8, ELP2, CENPU, UNCX, MAP2K6, PRR7, TMEM229A, PWP1, CDKL5, TEKTIP1, PDZD8, RUMY2, CACUL1, NKAIN2, LMNA, PDE4A, AOC2, INKA2, SPAG5, ERO1A, UNK, AAGAB, TTC7B, DRC11L, PSRC1, ARHGEF39, DGCR6L, ARF1, BNIP1, HNRNPH1, QTGAL, STK26, EFNB3, GLUL, DRAP1, ELF4, HSP90AA1, ALDOA, ZBTB25, PWWP2B, BPHL, GHITM, GUCD1, KIFC1, DDX3X, CCNA2, FAM111B, BBC3, GBX1, TBX6, CREBZF, EMB, DHX33, TTC38, L1CAM, INTS8, AURKB, RALGDS, CCDC107, RIDA, HS3ST3B1, HNRNPH3, KLF9, HTR2C, LRIF1, CENPE, FBXL19, CPNE9, CDC25B, KMT2A, TPX2, RMND5B, NASP, LRP11, COL26A1, EIF3A, SORBS2, FAM53B, HS3ST5, EZR, LBR, TACO1, OXLD1, ALAS1, WWOX, NDUFAF4, BUB1, NPAS4, ELOA, E2F5, KNSTRN, UTF1, UBR5, CDCA8, TAX1BP3, CDCA7L, ELAVL3, MTMR3, TRAPPC2, CIT, RRP1, DCTPP1, CDH24, NEK2, MCFD2, EXO1, SLBP, CKB, XPR1, ARSB, BCL2L13, RAD54L, SLC39A6, E2F1, CDCA7, KIF2C, ETV4, ATOSA, BIRC2, CBR1, DIS3L2, SAPCD2, KIF5B, YEATS4, LOC102723475, CDC27, KLF5, UBE2T, ESRRB, NFKBIA, STON2, GPC3, BRCA1, NCOA3, RBM3, ACTB, MAD2L1, CSNK2A3, ZHX1, BAIAP2, CCNE2, KLHDC2, TNRC6C, CD58, CLN5, IFIT2, SLC40A1, FEN1, ARGLU1, UBB, OMA1, CCR10, ATRIP, DHFR2, GAREM1, SKA3, IL1RAPL2, VPS25, POLQ, AP4S1, CCNB2, TIAM2, TRNAU1AP, GADD45B, FAM199X, AARSD1, CIP2A, ZNF248, GAS1, ZNF521, RACK1, IGHMBP2, BOC, COL23A1, G2E3, HIF1A, DDX1, BCORL1, PAXX, CKAP2L, ANAPC1, TMEM50B, GTPBP3, DLGAP5, NCAPG2, CNIH4, SRC, TEAD3, SREK1, FLNA, CHURC1, ARL4A, ACTR2, CHST15, LOC728743, ADGRE5, ADRB1, YDJC, RBMX, GPC5, BTBD7, DEGS2, DYNC1H1, CCNO, TRIP13, CDC6, IL7R, MEP1A, H4C3, GPR88, MAPK13, ZNF783, RABGGTB, GMNN, XBP1, RGL2, BMP2, PIM2, UBE2S, OPTN, HIVEP2, SH2D1A, EZH2, CD83, EDNRB, ILKAP, TWIST1, ABCC5, SAP30, KAZALD1, KLRG2, GJB1, TARS3, MORC4, CCDC177, MNT, TRIM17, TMEM265, BIRC5, CDKN2C, RAD51C, IMMP2L, IRS4, ERI3, SLC2A11, GAGE7, CLSPN, CELSR1, KIF14, GALNT11, TSC22D1, PLEKHG1, USP1, RAB33A, USP20, IDO1, RXRA, CCDC102A, CENPA, ENTREP3, TOP2A, GPR101, CENPL, LZTS2, SLK, ANKRD54, SRD5A1, ANTXR1, CYREN, CKAP5, SCYL1, WDR90, CKAP2, RPS19, DENND2C, CENPH, YWHAH, CDCA2, ALKAL1, ATXN7L2, DKC1, NME2, P3H1, SPOCD1, ATAD3A, C14orf180, ZC3H12C, TPTE, DNAH11, ZNF341, NYAP1, LRRC8D, BTNL9, ECT2, VRK1, CDKN2AIP, MYCBP2, IQGAP3, FBXL3, HNRNPAB, ARHGAP11A, GABPB1, EFHC1, MTMR14, BUB3, CALM1, CEP104, HORMAD1, ZNF398, ZCCHC12, MRPL41, RAPGEF4, SFPQ, SRSF3, UHMK1, HGH1, SLC52A1, MARCKSL1, SLC25A5, RHPN1, ACTG1, UBE2L3, CRY2, PRRT2, TMEM242, FCGR2A, POGLUT1, SMC4, ZWINT, CDC25C, ALG13, ARMCX2, RPL37, MSH2, CYP4V2, TNMD, CDK1, ZNF786, AHCYL1, NPTX1, GAS6, SLC17A2, ZC3HC1, TBC1D8, GPRASP2, TUBA3D, PARP12, LZTR1, CCT4, PLEKHG4B, SNAPC4, TMED7, LTBP3, HMMR, AFAP1, B3GNT2, REL, BORA, RAB40AL, ATG16L2, SLC71A1, AJM1, MPC1, GLRX5, KMO, PCDH9, LMTK1, SGO2, CHAF1B, DSC3, PCBP1, DPH1, NFKB1, GRIN2C, SLC35A3, NUDT19, KIF20B, SHCBP1, RUMY3, HSPA8, HERPUD1, RNF10, GRAMD1A, MIS18BP1, UCP2, AZIN1, UROS, WDR89, MAPKAP1, CCN4, TBC1D4, IL6, NRARP, RAD21, HMBS, EGLN3, ZNF827, GP1BB, ADAM12, MLST8, DUS2, SLC1A3, TUBB2A, NLRP2, HSPA2, SPDL1, CLTC, BRWD1, HAAO, GPSM2, PLXNA1, DSC2, HSPA4, COQ6, TSPAN9, C1GALT1C1, HSPA1L, PCSK6, EIF1, ACBD3, VANGL1, NFKB2, S100PBP, NUSAP1, SEMA6B, MLLT6, ZNF716, CPLANE1, ZNF467, KISS1R, EEIG2, B4GALT6, ACP6, RBBP7, GOLGA8A, SHMT1, CNTROB, PLK1, CTNNA1, MFN2, RPS6KA6, RFC2, TUBB4B, CEP70, AURKA, PRPF39, SGCD, NPM1, USP5, ENOX2, KCTD2, KCTD1, CIRBP, PATJ, CYRIB, METRNL, JMJD8, TBL2, ELAC2, LARP1, CNTNAP2, KIF11, SELENON, LCOR, C1orf198, RNF213, RGS10, NAP1L1, MYBBP1A, SLC39A10, SSBP1, ASF1B, ZNF414, GAB3, YY1, INPP5K, XPO4, TEDC1, EIF5A2, TOMM20L, ANLN, ADGRL2, POLR2A, NDC80, ARHGDIA, TMEM250, UBE2C, ZBTB7B, IL20RA, ZBTB8A, VASH1, RPA2, H3-3B, RNF130, ARHGAP11B, HJURP, HEATR5A, RAD51AP1, SERPINB4, GINS2, CDC25A, MARK3, FAM184A, PDE4B, TUBD1, MKI67, ORC1, IFNGR1, RPA1, RRM2, ADARB1, HSPA1B, FIBCD1, FOXM1, MOSMO, RADX, TUBA1A, GSC, CDC20, UAP1L1, ZNF629, CSNK1E, DEPDC1, NKAP, MAFF, ACTR1A, VIPR2, RANGAP1, MAMLD1, PARS2, PRR11, CYCS, ARL6IP1, NFE2L2, PTTG1, SLC25A10, UTP14A, DTL, RGS3, SLC37A3, HS3ST6, DONSON, MCM4, RTN4R, COPS7B, DNMT3B, TLE4, ANKRD10, NUP188, CA11, NOM1, PLAGL1, RAB35, GSE1, UNG, HMGB2, BIRC3, CDH4, ZCCHC14, IL13RA1, SLC6A8, SASH3, TSSC4, EN2, SLC6A17, SH3GL2, ZCCHC18, CDKN1B, STK17B, ERN2, CENPQ, CACHD1, INSIG2, SAFB2, FOXN3, DGKI, PFN1, DDAH1, ZNF367, SUMF2, TMEM63A, SLC30A3, TPI1, CEP78, CNTD1, H2AC6, KBTBD2, SMAD3, PGRMC1, SCN4B, STIL, BUB1B, ARMCX5, ZSWIM7, GCSAM, MZT1, WDR44, SYTL4, ZFP92, MMEL1, FZR1, SLC25A29, DYNLL1, CCNE1, ZNF644, CUL1, GPRIN2, CAMK1D, NDUFV3, TACC3, MCM6, ACTRT1, IRAK1, MYOCD, GAS2L3, PLAG1, GADD45A, CKS1B, HMGXB4, AFTPH, SMARCA1, BTBD3, ARHGAP4, EMC6, FANCD2, PRKD1, PPP1R10, ANKRD33B, UBE2Z, BCL2, DESI1, ZNF595, TM9SF3, DOCK1, IER5, RAN, ADPRS, MASTL

Column: 41467_2020_18838_MOESM7_ESM.xlsx-G1_Phase_Peaks-Gene_Name
Caption: 611 peaks in S phase (Fig. 6j, Supplementary Fig. 6a, b and Supplementary Data **4**)  Supplementary Data 4
Genes (849): FMN2, MAB21L4, AXL, PRKCH, VEZF1, FGF3, CHRNA7, CCNG2, LIAT1, ZNF771, MTMR3, ANKRD33B, PHF13, GSDMB, CECR2, FASN, LCOR, ARMCX4, EBI3, MIF4GD, FCGR2A, SLC19A1, STXBP3, LPGAT1, NDRG2, QSER1, TMEM125, P2RX2, MAP3K11, FBXO17, LIFR, ANKRD52, TMEM263, SAMD4A, ITGB5, ICAM5, SNAPC4, PIP5K1C, ABTB2, UNKL, DRC8, RAP2C, DLGAP3, UBXN11, ATXN2L, MAP3K21, ZIC2, SYNDIG1, SOHLH1, S100PBP, CEP72, ACOT11, PAXBP1, NFKBIA, ACTRT2, MITF, NFKBIB, ALS2CL, TEKT2, RASSF3, IL4I1, TBL1XR1, FBXO44, WIPI2, DHX30, SPHK1, TCF3, IKBKB, CHCHD10, KLHL14, CUX1, REL, RBL1, CCDC38, FKBP2, SMG6, AGPAT3, FGFRL1, BCORL1, PRRT2, CADM1, LOC102723475, DCAF7, ELF3, CSTB, SGK1, MAFF, WDR18, KRABD3, NEURL3, PRICKLE3, CD99L2, CLTC, DUSP15, PTBP1, LIF, PRKAB2, IRS4, EPS8L3, MAPRE2, HSPA12A, VPS26C, LSM14A, ULBP2, TP53I11, TOB2, OSBPL5, KLF6, GSTP1, ARL5B, NID1, FAM167A, RXRG, UQCR11, MTMR4, LPCAT1, NRTN, DLX2, CCDC24, NIBAN1, CUL1, EIF5, MIOX, COA6, DOK1, CBX8, CREB3L4, DNAJB13, NMB, SMC3, DENND2B, KCNH5, SFXN1, RCOR1, PTH1R, CEPT1, STXBP6, UBAC1, ALKBH5, STX8, TMCC2, ACVRL1, STRA6, RGS14, SSTR5, HIVEP2, FMNL3, METTL2B, SNRPE, TRIM41, PSMB1, COLEC10, TOB1, JAM2, FGFBP3, SELENOM, KLHL22, SHH, RC3H1, SALL1, FBXL16, RNF138, KCNN1, NKX2-3, ORAI3, SQSTM1, ARF1, FAM89A, SMARCD3, PATJ, EMB, SCRT2, SOCS3, BAZ1B, IER5, MCRIP2, CARNS1, CCNE1, PEBP4, HES4, HOXA7, SOX8, TMC6, ARID4B, NHSL3, SLC37A3, SCUBE1, LRRC8A, TPPP, PIK3CD, IKZF3, KCNS2, MARVELD1, FOXP2, FOSB, ZFP36, CSNK1E, SEMA3G, PFKL, CANT1, CAPN2, NT5DC2, FYN, PDCD6, KEAP1, PLEKHA1, EEF1A2, OPTC, BACH2, PLXNB2, PARP1, LYST, PRKCD, MEF2D, SLC35G3, ALPL, PDZD2, GLIS2, MAGI3, WNT11, ZNF282, KCTD3, NOL4, NIPAL3, RSBN1, GREB1L, AGK, ARHGAP8, JUNB, MICALL2, VEGFB, STK26, OSBPL11, DIP2C, PANK3, ITPKB, MYO1C, KDELR3, ABCB10, RAB1B, ENGASE, GASK1A, CACHD1, FGD3, SP2, PARP8, KNDC1, HIVEP1, KLHL23, ZNF668, FHOD3, CASZ1, DOC2A, FZD2, SLC47A1, CA4, SHC2, DEGS1, ACSF3, JUP, UBQLN4, KIAA1328, CYB561, KRT16, CDC14B, BEGAIN, NANOS1, DYNLL2, TTYH2, YARS1, PTGR3, DAPK1, MPC2, PTMA, FOXC1, CBY3, B4GALNT4, PYCR2, KCNQ2, DOC2B, SEZ6, SPIRE2, NOL3, CLK3, SPIB, EPN1, IQGAP1, RUSC1, ARHGEF2, QTGAL, ADORA1, FTCD, EIF1, GSK3B, RHOC, ACTB, GPC6, HELZ, NOS3, IL11RA, PTPRU, DACH1, GMEB2, SYNPO, PAM, TBCB, GPRIN1, BCL6B, TRIP10, TMEM219, SLC12A7, PHF21B, URB2, UNC5B, BBC3, NBPF9, ASB13, MDK, SLC17A7, P4HB, B4GALT6, DSC3, ZIC5, CPLX2, NCOA2, PHLDB1, SRL, GAS2L1, ERBB3, SLC25A10, CFAP410, OR13H1, WNT9A, AGAP3, CDH22, RAP1GAP2, EFNB1, MICAL3, KLRG2, CTSH, ANK1, SACK1F, GADD45B, DTX3, SASH3, IQCC, BAHCC1, TFF3, DDX31, STK32C, SFXN5, CERS1, OPTN, ELFN1, JMJD4, KREMEN2, MEAF6, MAST4, LRRC4B, METTL24, LRCOL1, CUEDC1, CLCN2, KLF12, BICRA, GALNT6, ELAVL1, SCN4B, HMGXB4, TRAPPC2L, COL6A2, ZFYVE28, CSF1, PHACTR2, POU2F1, PLEKHH1, PEAK1, CLPP, H2BC13, HCST, ERO1B, DCAF5, CYREN, CELF5, RUNX1, BRAF, ZAP70, PWWP2B, ETV4, SYDE2, LIN9, ERGIC1, FZD9, TNFRSF18, POGLUT1, ROR1, ACP6, MYO1D, OXTR, TSPAN18, NOXA1, NUCKS1, EIF4H, ZC3H12C, LY6E, FNBP1, HSP90AA1, EGFL7, SLC38A3, AVIL, TMUB1, NCOR2, MMP24, MEGF6, H3-3B, CEMIP, ZDHHC11, ANGPTL2, WNT4, PPP1CA, KDM7A, TBC1D10B, SLC44A5, ABR, ANKRD13D, NACC2, ZNF467, TRAF1, CARD10, SUN2, P2RY2, MAGI2, ZNF716, RSPH1, JMJD8, PAX2, STK10, KRT8, HIGD1A, PLD5, STX11, MATR3, CDC34, SLC32A1, SETD1A, FSTL3, TNK2, B3GALNT2, PRKCG, IGF2BP1, EML3, SLC2A11, TGFB1, PTPRS, SFXN2, BCOR, CHLSN, SUSD4, TP53, NYX, MLLT6, HCRTR1, WBP2, XKR8, XIAP, GNG4, SDCCAG8, CCT8L2, DARS1, TCFL5, SETD5, VEGFA, SCO2, SLAIN1, CSF3, MARCKSL1, ZNF774, ZFP37, KCTD11, SCRT1, KIF21B, RELA, MLLT1, ZNF398, PDE4A, CCDC117, FKBP10, PLCD3, KCTD12, HSD11B2, PLXNA2, CAMK2N1, ARHGAP27, MSI1, SYT2, ZNF423, EMC3, FLYWCH1, SSBP3, GCNT4, EXOC3L4, JAK1, SMTNL2, COL18A1, KCTD10, ITGA5, ZFHX3, CSRP2, DSP, GATA2, DYNLT1, GLIS1, ZFTA, MAPK12, ZBTB18, ALPK3, RELB, APEH, MRPS26, WNT10A, VAMP3, PXDC1, SALL3, MIOS, SHANK3, MSRB1, ANP32B, MAK, FMNL1, TMEM121, PIK3C2B, NR1D2, RBBP4, ARID3A, CHST14, TRIM29, CA11, UBTF, RHOU, RASGRP2, ROM1, KCNK9, TM2D3, ARL10, FOXF1, GOLGA7B, CIB1, NOTUM, KLHL36, EIF3G, LRRC75B, PTGDS, SNAP47, ZNF710, H1-0, TPTEP2-CSNK1E, AHNAK, ASPSCR1, ERF, VRK1, GIPC1, PSMA5, LHFPL7, WSB2, SUN1, USP10, METTL21A, MAFG, LY6D, FBXO22, ADGRB2, EDARADD, DAB2IP, CFAP46, HHIP, ZBTB7A, AKT3, CCDC188, TANC1, TLR5, TARS3, CCDC102A, E2F3, PRTN3, SCAMP3, SPNS2, CRIP2, ANKRD28, PRKAG2, SIN3A, LRRC75A, PPP2R2C, GPBP1, SETMAR, COL23A1, HRK, TAB2, OGFR, KCTD2, PXDN, FLII, ADAMTSL5, EPHX1, ADAMTS2, FRMD1, GGA3, B3GNT7, BSDC1, PVR, PDZD4, SLC6A17, INPP5A, JOSD1, SYNGR2, EYA4, GNG12, SOCS1, CYFIP1, RAN, SEMA4C, CDHR2, ZNF185, VAMP4, MTNAP1, HMGA1, TLE2, DUSP7, NFKB2, BFSP1, NDEL1, CHD4, UBE2T, DUSP2, BCL11A, GORAB, COL1A1, KCNN3, TMEM37, ZNF875, LRP4, ZNF837, TBX18, NEURL4, PANK4, MIXL1, CAPN1, ARV1, STARD3, GPR37L1, LIMD2, CLIP2, BCAP31, ARHGEF40, CD83, GSN, IGF1R, NCOA6, KCNN2, EFCC1, SP6, PPP1R9B, NOL4L, TAMALIN, ZNF846, SYNC, SLC50A1, SMAD6, PLEKHO1, NKX6-2, SPATC1L, TLE3, CREB1, IGLL1, RPL15, SLC6A19, TMEM260, AZIN1, PDE9A, MARCKS, MYOCD, GTF2IRD1, GRIN3B, GALNT9, STAT5A, EZR, CTBP2, IFNGR2, THY1, CDK17, GRIN1, DACT2, SLC39A6, MEPCE, CARM1, PRXL2B, CNIH3, EPHB6, KCNJ4, RRM2, LRRC32, AKAP7, PALM, BARX1, GPR137B, RMP64, STX1B, BCL3, BIRC6, SMURF1, MMEL1, DEFB115, KREMEN1, MEGF11, NTN1, BGN, TBC1D4, CBS, CWH43, CPNE2, EXOC3, MIDN, ALDOA, NENF, PDGFA, SUSD2, SLC16A6, TMOD1, CDKN2C, CPNE9, ANXA7, HEXIM2, WNT1, RSPO1, HEY2, RTN4R, KHDRBS1, CSPG4, ZNF687, HIP1, ADNP2, SEMA3F, TUBB4B, PGBD5, DYRK1B, SCN5A, CBX6, CPLX1, NR1D1, SRCIN1, PCSK6, MYORG, IMPACT, ACTG1, MTA1, KDM1B, NPTX1, CAPN9, SRF, UBE2Q2, NCAPG2, NAP1L1, PPP1R16B, CIZ1, HPCA, LTC4S, CRTC3, ACBD3, DNAJB6, RTN4RL1, EVA1B, IRF1, KMT5C, FOXQ1, CAMK1D, DGCR8, MED16, BHLHE40, HMX1, SLC60A1, KDELR2, FLNA, PRSS38, ZDHHC23, ZNF750, RXRA, SMAD7, ASGR1, SLC6A18, DENND4C, C3, ACHE, TMPRSS6, CYS1, RNF40, C1QTNF6, RCOR2, EPHA2, ELF4, GPRIN2, CDH23, MEP1A, ZMIZ1, PLCD1, WDR45B, SNAI1, SLC52A3, SLC30A3, PFKFB3, TBX6, HTRA3, IQSEC1, PBX3, DR1, AKAP10, MUC12, SLC9A5, KLHL15, RBFOX3, SLC43A2, CABP7, CACNA1G, PTGIR, CDC42EP1, SDC1, MIF, GFPT2, AACS, COL5A3, TRAF3, FNDC3B, CLTCL1, LHX4, IL40, GPSM3, IFRD2, CST7, ADA2, SLC25A33, FGF18, RARG, LAPTM5, SLC39A1, ATG16L2, FGFR4, CYP1A2, TMEM250, TNIP1, CEP164, MN1

Column: 41467_2020_18838_MOESM7_ESM.xlsx-S_Phase_Peaks-Gene_Name
Caption: 611 peaks in S phase (Fig. 6j, Supplementary Fig. 6a, b and Supplementary Data **4**)  Supplementary Data 4
Genes (401): CLN5, KEAP1, DARS1, ACVR2B, BHLHE40, GPR180, MTMR14, C1orf53, BCL6B, MIXL1, WNT10A, BAHCC1, FAAP100, MUC5AC, MAGI3, CPNE9, NFKBIA, CACNA1D, MTSS1, PEX7, NUP133, GAA, ZBTB18, GRIN1, LOC102723475, SYNGR2, UBXN1, BEX2, TSHZ3, OPN3, ARID3A, LAGE3, DYNC2I1, CDH23, BARX1, NAA50, CLDN6, PRR14, PCSK6, ZSCAN20, MED16, STXBP5, PTPRS, TRPM6, REPIN1, RBBP4, SOCS3, FRMD1, RHOU, TMEM121B, DDX31, ALPK3, CDH22, DDHD2, PDE8A, ACHE, ZNF467, BAGE, GPR153, ASPHD1, BBC3, ZFP62, ARID4B, TUBA8, ARHGEF3, ODAD4, LOC728743, SYNDIG1, ZBTB8B, USP10, PPP1CB, KCTD11, NUCKS1, DENND2A, BNIP3, AP1S3, XRCC2, SLC4A2, CHURC1, PSMD14, ELOB, CEP43, ZFP37, MAN2A2, CDH4, SPSB3, SH3PXD2B, ADA2, PRNP, TBX6, TRAF3, LUC7L3, MYO1D, RNF103, IGF1R, AKR1B1, GALNT2, PDZD2, RHBDD3, MNT, RALGPS2, PRDX1, IGF2BP1, FBRSL1, FNDC5, KCNK12, FCGR2A, WBP1, TPTEP2-CSNK1E, SLC17A7, ZNF716, SLC35D1, CREB1, ZNF398, MAN2C1, KPNA2, PRRT2, NME6, NFKBIB, NOTCH3, EZR, MTMR4, WNT9A, RNASEK, CD83, SMAD6, PRR7, ATG16L2, TCEAL1, UBQLN4, CFAP298, DHCR24, ITGA5, FAM53B, RHBDF2, PANK4, NCOA7, CCDC136, FOXK1, UBXN11, LYPLAL1, SLC19A1, ALOX5AP, B2M, TMEM164, NATD1, LYST, MEGF11, ITPKB, SLC25A53, REL, CHCHD4, DENND4B, MAFG, CWH43, LRCOL1, PTBP1, HES4, LRRC75A, GSDMB, NFKB2, VAMP1, PCBD1, VPS28, ADAT2, ATP9B, PLEKHG5, STX16, DOCK1, SLC6A18, NKIRAS2, VIPR2, TRAF1, UNCX, PRDM15, MNMIP1, ACY1, QTGAL, POU2F1, FTCD, IRF4, SBF2, NDUFV3, RAI1, GNG4, EMB, HYOU1, MYH9, IP6K2, UBE2E1, RAB4A, CPLX2, SOX8, BEND6, SOX12, PARP8, WWTR1, ACTA1, MIB1, QSER1, SGK1, HEYL, CFAP46, DCHS1, COL23A1, ZNF678, AARS1, RAB40B, IBA57, HIGD1A, GMCL1, WDFY3, IDH2, MAK, SLC39A6, ATN1, CACHD1, IMMP2L, TPPP, NELL2, DPF1, SLC44A5, SCRT1, AGAP3, KREMEN2, SHH, ACD, PHF21A, LPGAT1, WWOX, AFDN, RELB, DGKI, ARV1, GASK1A, FSTL3, HPCA, CDC42SE1, GAS2L1, UHRF1, LAPTM5, ACTG1, ROR1, PTPRU, ZNF875, ETV4, MYO1C, HIVEP1, FGF18, KCNN1, LPCAT1, RCOR2, LRP4, TCF3, AK4, DSC3, MTR, OST4, GPRIN2, EFNB3, FUT8, TLE4, KCNJ4, CTF1, CABP7, PRKAG2, SOX21, SNUPN, ZNF362, RXRG, CSNK1E, CABLES1, SLC12A7, NDEL1, FHOD3, DOCK10, RTL10, ZAP70, SCN1B, XKR8, NELFA, ARFGAP1, CSF1, PRSS38, TRIO, RXRA, HEBP2, GPC6, PHKG2, CIRBP, BAG5, CEMIP, DCAF5, MMEL1, RAP2C, KLHL23, KCNJ5, EPHB2, FMN2, JUP, NFYB, RMP64, TMEM242, INKA2, L1CAM, ZC3HAV1, GPBP1, KLF12, COL18A1, HIVEP2, SLC50A1, PTGDS, SDC3, ATR, MCFD2, DLX2, KIAA1549, BCL3, FBXO22, RNASEH2C, POGLUT1, TTC28, ANKRD33B, KLHL14, NANOS1, ARRDC2, FBXO28, PLXNA3, DIXDC1, HTRA3, TMEM250, VAMP4, FOXC1, TUBB4B, KDM5B, EVA1C, AKT3, RASEF, GABBR1, USP36, DNMT3B, USF3, BLMH, CCND1, CFAP126, URB2, CTDSPL, PATJ, MACROH2A2, EFEMP2, SLCO3A1, BRAF, MKI67, ACP6, GPR39, SH3BP1, BCOR, SLC71A1, UCK2, COA6, JOSD1, FBXO30, DCT, RYR2, DENND2B, B4GALT6, PPP1R9B, GPR137B, LRRC40, NFYA, NTN1, MTERF2, AZIN1, OPTN, EPHX1, TEAD4, ERGIC1, KDM2B, ZNF488, EDARADD, SNAP47, NKX2-3, CHRNB1, SLC22A23, UBTF, PDGFB, HNRNPU, C1orf198, FBXO9, PCNX2, ASB2, NBPF9, YWHAH, E2F6, TP53, PRKCD, BACH2, CERS1, PIK3C2B, COX20, KLF5
